Paper: PMC11018546
Source: Rummagene, which extracts columns of genes from supplementary tables. Genes are given as human symbols even where the study used another organism, and not in the table's order.

Column: supplementary_table6_bbae175.xlsx-BrC19-Unnamed_1
Genes (9): AURKA, AURKB, BIRC5, CDK1, KIF11, PLK1, TOP2A, TTK, TYMS

Column: supplementary_table6_bbae175.xlsx-BrC12-Unnamed_1
Genes (8): CECR2, ERBB4, ESR1, FGFR3, FGFR4, PRKAA2, RPS6KA3, SGK3

Column: supplementary_table6_bbae175.xlsx-BrC8-Unnamed_1
Genes (9): ACVR1C, ADRA1A, IDH1, MAPK10, PPARG, ROCK2, RXRA, SCD, SGK2
